Paper: PMC12824090
Gene lists read by software from the paper's tables and supplementary files (Rummagene). Names were converted to human gene symbols, whatever the organism studied; row order is not kept.

Column: 12672_2025_Article_4289.nxml-Table_1-Gene_symbol
Genes (8): TFPI RAB32 LTB MGAT4A DAPK3 NRIP1 DRAM1 DUSP6

Column: 12672_2025_4289_MOESM1_ESM.docx-0-Gene
Genes (238): NCS1 MLF1 TNIP1 SH3GL1 NKAP SVIL SWAP70 KLRB1 APBB1IP DCAF13 PLD3 MAFG CD6 BATF PDE3B RHOBTB3 ETS2 YRDC MDH1 ANXA2 TUBB2A CLEC11A WNT2 HDAC2 KDM6B METRNL FKBP1A ITGB8 GSK3B AK2 FCGRT CITED4 MYO1E DNAJC10 CTHRC1 ID3 MECP2 ECM1 RAE1 ARHGEF2 NPDC1 PRELID1 AFG3L2 TCP1 MGAT4A SLC25A32 NFIC ARPC1A EIF4G1 OSTF1 TULP3 MYO1B CYSTM1 CTSB LMO4 LYPLA1 COMT PPP1R15B UBE2E2 TIMP3 LYRM1 ECI1 AHCYL1 RCAN3 ANXA5 PSMB9 TNFRSF10B SH2D2A SHB NAMPT PLP2 VEGFA OAT POLD2 MRPL15 NCOR2 CADM1 MAPK6 TMEM132A CIB1 NR3C1 TOMM34 GIMAP7 TRIO IDS LAMC1 NDUFC1 TIMM13 RBPMS CST7 ITGAE CCND1 EML4 PITPNC1 MAT2A SFRP4 CORO1A IGFBP4 TMSB4X PDCD5 HSPD1 CD53 CCL5 TRABD HMGA1 SNRNP200 PTPRC EMP1 SEC61A1 HK1 CD63 PKIG CST3 PDIA3 CD96 TXN WDR43 CD74 LTB CD8A ANXA1 SOCS3 TIMM50 HSBP1 SMIM14 KIF1B AKAP12 PSMD2 PSMD1 DLC1 PXDC1 SAT1 ASAP1 VCP ARL4C B4GALT1 GNPTAB MYC NDRG1 RAC2 NUDT3 PHLDA1 ALOX5AP LTBR TFPI RPF2 PTGDS CD52 PDCD10 RAB7A TOMM40 PPIF DLGAP4 TUBB4B IGFBP2 STARD10 PHPT1 GTPBP4 DRAM1 CD3D PLIN3 RICTOR HERPUD1 RRBP1 PFN1 CD48 SLA2 FUNDC2 RAB32 UCK2 SRGAP1 CYBA DAPK3 CD3E CYFIP1 CD3G PALLD CCT5 SAMD4B TEAD1 UGCG PRNP AKNA CRIM1 CAMTA1 GYPC CDYL PDLIM1 KRAS LARP6 PTK2 ALG2 SLC38A1 BZW2 PPFIBP1 GOLM1 BSG CD37 PDLIM4 CD247 CD2 SAMD4A TIMP2 EBNA1BP2 TNFRSF1A GADD45G SLC2A1 CDKN1A PHF11 GMFG NRIP1 VASN IKZF1 NANS IFT43 FBLN1 GCSH SLAIN2 IGFBP7 CDK6 CYRIB CCR7 CD7 YWHAE CREG1 HEBP1 TSPAN5 DUSP6 ILF2 LGALS1 STK4 VIM HDGF YWHAQ KRT18 PDLIM5 TSC22D3 MSX1
